Paper: PMC3508359
Source: Rummagene, which extracts columns of genes from supplementary tables. Genes are given as human symbols even where the study used another organism, and not in the table's order.

Column: NIHMS35167-supplement-1.pdf-1-Gene
Caption: We used exome capture followed by paired-end sequencing on an Illumina GAIIx Solexa sequencer (**Supplementary Methods**)
Genes (22): ALG12 BTN3A3 CBLC CD151 CELA1 CEP57 DYNC1H1 ECT2L FOXL2NB GORAB GUF1 IGSF9 KCNMB3 METTL17 MUC17 NBPF10 PCBP4 PNPT1 SIGLEC12 TAS2R7 TEDC2 TPRN
